Paper: PMC12876482
Source: Rummagene, which extracts columns of genes from supplementary tables. Genes are given as human symbols even where the study used another organism, and not in the table's order.

Column: 10571_2026_1667_MOESM5_ESM.xlsx-ATAC_motif_N6-p_adjust; 10571_2026_1667_MOESM5_ESM.xlsx-ATAC_motif_C6-p_adjust; 10571_2026_1667_MOESM7_ESM.xlsx-RNA_motif_N6-p_adjust; 10571_2026_1667_MOESM7_ESM.xlsx-RNA_motif_C1-p_adjust; 10571_2026_1667_MOESM7_ESM.xlsx-RNA_motif_C6-p_adjust
Genes (559): ALX3, ARGFX, ARNT2, ASCL1, ATF2, ATF3, ATF4, ATF6, ATF7, ATOH7, BACH1, BACH2, BARHL1, BARHL2, BARX1, BARX2, BATF, BATF3, BCL6, BCL6B, BHLHE22, BHLHE23, BHLHE40, BHLHE41, BSX, CDX1, CDX2, CDX4, CEBPA, CEBPB, CEBPD, CEBPE, CEBPG, CENPB, CLOCK, CREB1, CREB3, CREB3L1, CREB3L4, CREM, CTCF, CTCFL, CUX1, CUX2, DBP, DLX5, DLX6, DMRT3, DMRTA2, DMRTC2, DPRX, DRGX, DUX4, DUXA, E2F1, E2F2, E2F3, E2F4, E2F6, E2F7, E2F8, EBF1, EBF3, EGR1, EGR2, EGR3, EGR4, EHF, ELF1, ELF2, ELF3, ELF4, ELF5, ELK1, ELK3, ELK4, EMX1, EMX2, EN1, EN2, EOMES, ERF, ERG, ESR1, ESR2, ESRRA, ESRRB, ESX1, ETS1, ETS2, ETV1, ETV2, ETV3, ETV4, ETV5, ETV6, EVX1, EVX2, FERD3L, FEV, FIGLA, FLI1, FOS, FOSL1, FOSL2, FOXA1, FOXA2, FOXA3, FOXB1, FOXC1, FOXC2, FOXD1, FOXD2, FOXE1, FOXF2, FOXG1, FOXH1, FOXI1, FOXK1, FOXK2, FOXL1, FOXN3, FOXO3, FOXO4, FOXO6, FOXP1, FOXP2, FOXP3, GABPA, GATA1, GATA2, GATA3, GATA4, GATA5, GATA6, GBX1, GBX2, GCM1, GCM2, GFI1, GLI2, GLI3, GLIS1, GLIS2, GLIS3, GMEB2, GRHL1, GRHL2, GSC, GSC2, GSX1, GSX2, HAND2, HES1, HES2, HES5, HES6, HES7, HESX1, HEY1, HEY2, HIC2, HIF1A, HINFP, HLF, HLTF, HMBOX1, HNF1A, HNF1B, HNF4A, HNF4G, HOXA1, HOXA10, HOXA13, HOXA2, HOXA4, HOXA5, HOXA6, HOXA7, HOXA9, HOXB13, HOXB2, HOXB3, HOXB4, HOXB5, HOXB6, HOXB7, HOXB8, HOXB9, HOXC10, HOXC11, HOXC12, HOXC13, HOXC4, HOXC8, HOXC9, HOXD10, HOXD11, HOXD12, HOXD13, HOXD3, HOXD4, HOXD8, HOXD9, HSF1, HSF2, HSF4, IKZF1, INSM1, IRF1, IRF2, IRF3, IRF4, IRF5, IRF6, IRF7, IRF8, IRF9, ISL2, ISX, JDP2, JUN, JUNB, JUND, KLF10, KLF11, KLF13, KLF14, KLF15, KLF16, KLF17, KLF2, KLF3, KLF4, KLF5, KLF6, KLF9, LBX1, LBX2, LEF1, LHX1, LHX2, LHX5, LHX6, LHX9, LIN54, LMX1A, LMX1B, MAF, MAFA, MAFF, MAFG, MAFK, MAX, MAZ, MEF2A, MEF2B, MEF2C, MEF2D, MEIS1, MEIS2, MEIS3, MEOX1, MEOX2, MGA, MITF, MIXL1, MLX, MLXIPL, MNT, MNX1, MSANTD3, MSC, MSGN1, MSX1, MSX2, MTF1, MXI1, MYB, MYBL1, MYBL2, MYC, MYCN, MYF5, MYF6, MYOD1, MYOG, MZF1, NEUROD1, NEUROD2, NEUROG1, NEUROG2, NFAT5, NFATC1, NFATC2, NFATC3, NFATC4, NFE2, NFE2L1, NFIA, NFIB, NFIC, NFIL3, NFIX, NFKB1, NFKB2, NFYA, NFYB, NFYC, NHLH1, NHLH2, NKX2-2, NKX2-3, NKX2-5, NKX2-8, NKX6-1, NKX6-2, NKX6-3, NOTO, NR1D1, NR1D2, NR1H4, NR1I2, NR1I3, NR2C1, NR2C2, NR2F1, NR2F2, NR3C1, NR3C2, NR4A1, NR4A2, NR5A1, NR6A1, NRF1, NRL, OLIG1, OLIG2, OLIG3, ONECUT1, ONECUT2, ONECUT3, OSR1, OSR2, OTX1, OTX2, OVOL1, OVOL2, PAX1, PAX3, PAX4, PAX5, PAX6, PAX7, PAX9, PBX1, PBX2, PBX3, PDX1, PHOX2A, PHOX2B, PITX1, PITX2, PITX3, PKNOX1, PKNOX2, PLAG1, PLAGL2, POU1F1, POU2F1, POU2F2, POU2F3, POU3F1, POU3F2, POU3F3, POU3F4, POU4F1, POU4F2, POU4F3, POU5F1, POU5F1B, POU6F1, POU6F2, PPARD, PPARG, PRDM1, PRDM4, PROP1, PROX1, PRRX1, PRRX2, RARA, RAX, RAX2, RBPJ, REL, RELA, RELB, REST, RFX1, RFX2, RFX3, RFX4, RFX5, RFX7, RHOXF1, RORA, RORB, RORC, RREB1, RUNX1, RUNX2, RUNX3, RXRB, RXRG, SCRT1, SCRT2, SHOX, SIX1, SIX2, SMAD3, SMAD5, SNAI1, SNAI2, SNAI3, SOHLH2, SOX10, SOX12, SOX13, SOX14, SOX15, SOX18, SOX2, SOX21, SOX4, SOX8, SOX9, SP1, SP2, SP3, SP4, SP8, SP9, SPDEF, SPI1, SPIB, SPIC, SREBF1, SREBF2, SRF, SRY, STAT1, STAT3, TBP, TBR1, TBX1, TBX15, TBX18, TBX19, TBX2, TBX20, TBX21, TBX3, TBX4, TBX5, TBX6, TBXT, TCF3, TCF4, TCF7, TCF7L1, TCF7L2, TCFL5, TEAD1, TEAD2, TEAD3, TEAD4, TEF, TFAP2A, TFAP2B, TFAP2C, TFAP2E, TFAP4, TFCP2, TFDP1, TFE3, TFEB, TFEC, TGIF1, TGIF2, TGIF2LX, TGIF2LY, THAP1, THAP11, THRB, TLX2, TP53, TP63, TP73, TWIST1, UNCX, USF1, USF2, VAX1, VAX2, VDR, VENTX, VEZF1, VSX1, VSX2, XBP1, YY1, YY2, ZBED1, ZBTB12, ZBTB14, ZBTB18, ZBTB26, ZBTB32, ZBTB33, ZBTB6, ZBTB7A, ZBTB7B, ZBTB7C, ZEB1, ZFP42, ZFP57, ZIC1, ZIC3, ZIC4, ZIC5, ZKSCAN1, ZKSCAN5, ZNF135, ZNF136, ZNF140, ZNF143, ZNF148, ZNF16, ZNF24, ZNF263, ZNF274, ZNF282, ZNF317, ZNF341, ZNF354C, ZNF382, ZNF384, ZNF410, ZNF449, ZNF460, ZNF528, ZNF652, ZNF682, ZNF684, ZNF740, ZNF75D, ZSCAN29, ZSCAN4
